Paper: PMC7436124
Source: Rummagene, which extracts columns of genes from supplementary tables. Genes are given as human symbols even where the study used another organism, and not in the table's order.

Column: molecules-25-03323.nxml--PARP
Caption: of proteins using NAD and to play a definitory role in various crucial processes (**Table 2**)  Biological functions fulfilled by sirtuins in mammalsSIRT1SIRT2SIRT3SIRT4SIRT5SIRT6SIRT7
Genes (10): PARP2, PARP4, PARP6, PARP16, PARP1, TNKS2, PARP9, TNKS, PARP15, PARP14

Column: molecules-25-03323.nxml--Sirtuin
Caption: of proteins using NAD and to play a definitory role in various crucial processes (**Table 2**)  Biological functions fulfilled by sirtuins in mammalsSIRT1SIRT2SIRT3SIRT4SIRT5SIRT6SIRT7
Genes (7): SIRT5, SIRT3, SIRT7, SIRT6, SIRT4, SIRT1, SIRT2
